Paper: PMC11096864
Gene lists read by software from the paper's tables and supplementary files (Rummagene). Names were converted to human gene symbols, whatever the organism studied; row order is not kept.

Column: main.nxml-Table_2-Unnamed_0
Genes (14): RAB12, RAB17, RAB24, RAB26, RAB27A, RAB28, RAB32, RAB36, RAB37, RAB38, RAB3B, RAB40B, RAB6B, RAB8B

Column: mmc2.xlsx-page_1-appendix_2_page_1
Genes (60): RAB10, RAB11A, RAB11B, RAB12, RAB13, RAB14, RAB15, RAB17, RAB18, RAB19, RAB1A, RAB1B, RAB20, RAB21, RAB22A, RAB23, RAB24, RAB25, RAB26, RAB27A, RAB27B, RAB28, RAB2A, RAB2B, RAB30, RAB31, RAB32, RAB33A, RAB33B, RAB34, RAB35, RAB36, RAB37, RAB38, RAB39A, RAB39B, RAB3A, RAB3B, RAB3C, RAB3D, RAB40A, RAB40B, RAB40C, RAB41, RAB42, RAB43, RAB44, RAB4A, RAB4B, RAB5A, RAB5B, RAB5C, RAB6A, RAB6B, RAB6C, RAB7A, RAB8A, RAB8B, RAB9A, RAB9B
